Source: Rummagene, which extracts columns of genes from supplementary tables. Genes are given as human symbols even where the study used another organism, and not in the table's order.

Genes (6): IL6, CXCL8, LOX, VEGFA, CA9, TNF
Column: 41598_2023_Article_46934.nxml--Gene
Caption: we employed five algorithms from the cytoHubba plugin in Cytoscape to identify the top **1**  Analysis of potential potent genes in response to hypoxiaVEGFACXCL8LOXCA9IL6TNF

Paper: PMC10638415
